Paper: PMC10958000 (part 1 of 3)
Source: Rummagene, which extracts columns of genes from supplementary tables. Genes are given as human symbols even where the study used another organism, and not in the table's order.

Column: 41598_2024_57327_MOESM2_ESM.xlsx-Table_S1-Differentially_expressed_genes_DEGs_from_RNA-sequencing_data_comparing_2-hour_Treated_vs_Non-treated_non-activated_T_cells
Genes (240): PDE4D, PMEPA1, KIF18B, B4GALT1, SLC7A5, CXCR4, RASGEF1B, DNAJB1, HSPD1, REL, GIMAP7, BCL3, ZFP36, JAG1, TSC22D3, PLK1, JOSD1, CCM2, TPM4, ZFP36L2, ITPRIP, IFIT3, EGR1, SLC2A3, BACH2, TSPYL2, ZNF217, MTURN, GSPT1, HERC5, PTPN1, SEC14L3, RNF125, TAMALIN, RGS1, EEF2K, PDCD4, AUTS2, TROAP, GEN1, GPR132, NR4A1, RBM38, ITGA5, FRMD4B, P2RY10, NDEL1, CDCA2, PLEKHA2, FBXO43, RGS2, SLFN11, ERAP2, HSP90AA1, MEF2D, THNSL1, SLC1A4, EHD4, TNFRSF1B, TNFRSF21, PRR14L, SPOCK2, ARRDC2, CHKA, SYTL3, MAFF, SC5D, PLEKHA3, YPEL5, RANBP2, CDKN1A, SLC14A1, MADD, AP3M2, PFKFB3, DNAJB6, SLC2A14, LCP2, OSER1, ETF1, ZPR1, GPD2, BRD1, GCNT2, ZBTB4, COL1A1, PLAUR, ARHGEF7, PTP4A1, SIK1, PRPF4, TRAFD1, AREG, ELL2, POLR3E, ETV3, SFXN3, CEMIP2, CD55, RUMY2, SLCO4A1, BTG2, SEC23B, CCR2, DDX27, GEM, GIMAP4, UAP1, ANLN, GABARAPL1, CD5, TP53INP2, CBX8, VPS37B, HLF, IRS2, PSRC1, SYAP1, LYPD3, BANP, NR4A2, PAF1, SOCS3, SKA3, CCR4, CD8A, IGSF9B, CLCF1, NFE2L2, EGR2, ECE1, HMMR, SH2D2A, LETM2, SEC14L1, SDE2, DUSP2, ULBP2, FOSL2, SMAD7, ZNF331, NEK2, RGS3, NT5E, PRMT9, SNX9, EZR, LAYN, IL21R, PDE4A, GNA15, RUNX2, USP36, ABCD2, TNFAIP3, ESPL1, DUSP5, NOM1, RETREG1, SKIL, CSRNP1, GALR2, CASS4, P2RY8, ARL4C, FAM177A1, DUSP1, FOS, NIT1, FBXW7, IQCN, BCL6, HAVCR1, ABCG1, DENND3, NFKB2, JUN, BMF, NUAK2, SCML4, DDIT4, HAVCR2, SIK2, PER1, MAP3K8, JUND, BUB1B, TMEM131L, IL2RB, PHF20L1, ICOS, SEC14L2, BBIP1, PLK3, FURIN, TENT5C, PCED1B, MTERF2, AFAP1, EOMES, PPP1R16B, NUP98, G3BP2, KDM6B, SELENOK, SGPP2, FOSB, AVPI1, NKRF, JUNB, SKI, DUSP4, ZNF250, ANKRD37, GNG2, FES, GIMAP8, CCL22, RHOH, ADAMTS1, ZBTB21, TSEN54, PDE4B, STX5, SH2D3C, NR4A3, TRAF4, CDCA3, CNOT6L, FLT1, CFAP96, CREB1, PHLDB3, MLH3, STK17B, IL4R, SAMD4A, SEMA4C, PTPN6, CREM

Column: 41598_2024_57327_MOESM2_ESM.xlsx-Table_S2-Differentially_expressed_genes_DEGs_from_RNA-sequencing_data_comparing_24-hour_Treated_vs_Non-treated_activated_T_cells
Genes (1912): RPS15, PARP10, RNF121, PLCL1, MTX2, CDYL, RANBP1, TIMM13, TMEM236, HNRNPH2, RASAL3, HNRNPH1, TFRC, PARP12, ADM, KLHL22, MINDY2, CXCR4, PATL1, AFG2A, PKM, MYO1D, CHMP4B, CDK5RAP3, RAB3GAP1, PELO, CUL3, RPSA, IFITM2, CEP95, NEK9, ELAVL1, GALM, NEU3, RUNX3, AP3M2, PSD4, CHD1, UAP1, CCDC14, PAIP2B, NDUFC1, MATK, TMCC1, INKA2, BAG3, GOLGA8A, LPCAT4, LY75, PCF11, SLC7A1, PRRC1, LTBP4, RPL32, IARS1, ITGAL, B4GALNT1, METTL4, TCAF2, MRPS10, ASNS, CRYZ, HEXIM1, SMAD7, SP140L, ZNF333, TRIP10, IL10RA, STK4, NFKBIB, SETX, ST8SIA4, GNPTAB, HEATR5B, TRMT1, ATP1B1, ZMYM5, NLN, SLC35E2B, RHBDF2, DDHD1, TPM4, PINX1, ID3, CHCHD4, CLCN7, YEATS4, VPS41, GALE, PNPT1, FOXRED2, METTL17, ARHGEF6, ACVR1C, ELOF1, SNU13, SGK1, LIG1, IMMT, PPA1, HAUS6, NKRF, ARV1, UBE3B, OARD1, RIDA, USP21, DYRK4, ACSL4, CES4A, YJU2B, SLC25A45, ANTXR2, MMD, ARHGEF11, SSRP1, TIGD2, H4C3, CDCA5, RAB5A, NIPAL3, WDR20, KIAA1671, MARS2, APBB2, GPR68, RUBCN, NUDT2, RNF216, RBM38, NAA50, PAN3, WDR7, OSBP2, SIK2, UBA6, TPD52L2, CORO6, ATP6V1G1, MAP7D3, DBP, EPSTI1, BRPF1, SNRPA, RMND5A, KNDC1, AKNA, DCUN1D3, MLANA, SPG11, UHMK1, RUNX1, C1orf116, ZNF550, EIF2AK2, INTS6, SLC25A6, GOSR2, ACSS1, JUN, PGGHG, NRIP3, KLF13, AMMECR1L, REPS1, OAS1, HSP90AB1, DBN1, AOC2, STAT1, RPL13A, LNX2, HGSNAT, RBM7, CLK4, DENND5A, ACTR2, GPR183, TMEM154, USP11, NDUFAF4, CLASP2, H1-0, SNRPG, ZDHHC6, RRM2, ING5, SNX5, DPM1, ZC3H6, RHOB, TMEM254, HMGXB3, TUFM, ZNF417, HCLS1, KLHDC7B, CYB5R1, ZNG1B, POMGNT1, IRF1, ATP5MK, AKAP1, SELENOK, RPS23, H2AC8, STK35, AQR, UBE2T, BANF1, PURA, ACRBP, IGFBP4, MCMBP, FTSJ1, UBE2L6, FIP1L1, AVIL, FRRS1, CTSW, WBP4, CRYBG3, SF1, FLOT2, WDR12, MTURN, CDK19, KPNA1, TULP3, DOCK11, EPB41, UBE2G1, RAB5B, CCL17, CLPB, NXF1, DTD1, BNIPL, ZBED4, DBNL, RECQL5, TFAP4, H1-4, CBS, XAF1, ELK4, PRDM1, OTUD3, TRAK2, XKR8, VOPP1, SLC25A5, GGCT, MRPL33, GEN1, HES1, CENPV, ZMYM4, MRPL52, DGKH, SLC35E1, TOE1, FYB1, ZBTB18, CNOT6L, TTC14, PCLO, SFT2D2, MRPL10, PRELID1, CARM1, CPLANE1, EBNA1BP2, CFLAR, SNX33, ARF3, WDFY1, RUMY1, BOLA1, GRAP2, DENND2D, ZNF480, RAB35, GTF3A, PPM1D, DNASE2, EAF2, AMOT, DUSP22, MAN2B2, MTF1, RSRC2, SMG5, NLRC3, ZNF425, GPR132, SNX16, HNRNPC, ZNF740, TARDBP, RPS6KA5, RPS16, GBP5, ZNF445, HEMK1, VGLL4, IL15, CACYBP, B3GALT6, ARHGAP45, CDK2AP2, FRMD4B, HTATSF1, COL1A1, LMAN2L, SGSH, RBMS1, ACLY, ZMIZ2, RPS24, AP1M1, ATP5MC3, IL21R, C3orf52, IGF2R, KIF21B, MRPS26, MMGT1, NR4A2, GLB1L3, ME2, MEX3C, HMG20B, ERLIN1, PIGN, MT1X, RPL22L1, MRC2, HADHA, PIK3CB, ERAP1, TNFSF4, PIK3CG, YWHAH, GSKIP, LTO1, UQCC2, TMF1, P2RX7, ABCA5, RBM17, COG8, COTL1, AKTIP, IMPDH2, NUDC, GBP4, LPXN, STOML2, PDCL3, NOD2, RPIA, YRDC, DYNLL1, PABIR1, SLC37A1, RNF4, PLXNC1, FSAF1, HAUS3, GLG1, CDKN1A, POLD2, RIF1, LCP1, HNRNPA1, MKLN1, TAC3, SERINC3, EFTUD2, NOSIP, PPP1R15A, SPINDOC, CCDC121, ZNF221, NEK2, NAA16, CSRNP2, SNRK, THOC5, FBXO48, ATL3, ITM2C, CHD4, HDIP1, GOLGA8B, CDKN2D, JAK1, AAGAB, NFIL3, RAD23A, CRTAP, DAPP1, BCL7B, MXI1, CTC1, LRRC34, MPRIP, PIK3R5, NFATC2IP, OSTC, MYH3, UCK2, MED24, QKI, RRP8, CHCHD3, CDR2, STMN3, LNPEP, ING1, CAMK1D, RPL27A, ATAD2, TSPAN13, MICALL1, USF3, LUC7L, STAT6, FABP5, RPL31, CAST, APIP, MYO5A, ENSA, CREBL2, CTTNBP2NL, APAF1, AZIN1, ARHGAP18, APOL6, TP53I11, RTL6, DUSP10, KLHL28, AKAP13, HPSE, TLN1, CASP2, SPAG7, NEXN, ZFP36L2, STAT3, PKN2, RPL29, PPIH, SAMD4B, ZNF587, MIOS, APRT, ZNF460, HBEGF, XBP1, CEPT1, SH2B3, CASP8, TIGD3, LAMP2, CD83, WIZ, RPL23, DHCR24, PTDSS1, POLL, PARP14, ARFRP1, TRIM66, RFC5, TSPAN17, KMT5C, CPEB4, RNF167, MSL2, VANGL1, NOAZFP, PRMT3, ORC6, C5orf34, ZC3HC1, AXIN1, TSPYL2, PTK2B, MFSD1, EIF2A, FAM111A, FH, FOS, TNFRSF12A, NFYB, PRKX, SNX11, SAMD1, SAMD9L, SMIM13, RNF125, SLC35F3, POLG2, DOCK6, SLC38A10, IQCE, IL12RB1, ALG10, SETD9, CCDC74B, L3MBTL2, LDHB, GANAB, MR1, CLSTN3, FBXO30, TMOD3, YJU2, UMPS, SNRPE, G3BP1, MLH3, TMEM237, ITK, AGAP2, SS18, RBM4B, ZNF33B, RPTOR, DHFR2, CEBPG, NPRL2, STARD7, XPO5, PLAAT4, MGME1, TMTC3, PTP4A1, FAM217B, RNF38, SLA, COMMD5, SLC31A1, POLH, SOX12, HDAC3, OPTN, CCDC12, NHP2, SLF2, TRPC4AP, ABCD2, FAAH2, ZBTB43, GADD45B, RPL18A, HUWE1, PNKP, CETN3, SETDB2, TGFBR3, SGCB, WIPF1, PRKDC, ENDOD1, HSF1, CDKN1B, PLEKHA8, INF2, RBCK1, NOP56, C16orf46, SPATA2L, SLC39A8, MASTL, FUT4, RGS16, HMGA1, EMILIN2, PAICS, RPLP0, RAD51D, EIF4A2, CENPI, TIMM17A, MACF1, PRKCB, KIAA0040, TPST1, UBASH3B, CD84, MAP2K5, CC2D1B, HNRNPDL, NCK1, AP2B1, TSC22D2, MX2, RGS1, LY96, ACTR3, RAB8A, MBTD1, PGPEP1, SLCO3A1, SLC35A4, LIAS, CHRAC1, SLC6A13, NOB1, U2AF2, MTERF2, PAM, MYOM1, ACSL5, ZNF132, ARID5A, KLHL15, IKZF5, ARMC8, TBL1X, CCR4, TMEM140, TRABD2A, NDUFV2, IL18R1, UBTF, FBXL12, SOCS2, TREML2, CD320, TNFRSF10A, RALBP1, RECQL4, SNAPC3, KNL1, CCDC59, GAPDH, CLK3, GRK3, FMNL3, TDRKH, TWF1, LMNB2, KLF10, ALDH1L2, TMEM63A, SAMHD1, TRIM38, CHPF2, MAP3K14, RPS21, ITPRID2, MRGBP, PNRC1, INTS7, CAAP1, RNF8, ADD3, DHX9, H3C12, CNNM4, SPRYD3, IDI1, TOMM20, UBB, RCOR1, RHEB, SMPD1, SAXO6, DDX17, CLEC16A, GALNS, EPM2AIP1, SLC9A7, MAF, DAZAP1, FERMT2, HNRNPR, RESF1, RFX5, AOPEP, NCAPD3, DEK, PGAM1, SYNE3, EDC3, HLCS, PAIP2, DNAJB12, MCEE, ABCA2, XPNPEP1, RAPGEF1, IPO9, TRAPPC2L, ANKRD18A, UTRN, RAB38, UBP1, MFSD6, PRDM15, SAMD9, WASHC5, CRTAM, PARP4, EXOC5, PRPF6, TBX21, SLC35D1, PTGFRN, RNF149, ZNF589, EXOSC5, MINDY1, POLE3, ZNF133, ANKRD44, LAMP1, GOLM2, ARL5B, ERRFI1, CYLD, SEC13, SBDS, ZFAND2A, GRK2, BCAT1, TMEM9B, JAK2, SOCS6, ZNF74, SLFN11, MAN1A2, C16orf54, BRD10, AKAP12, CIMIP2A, RAB1A, KYAT1, PHGDH, GRPEL1, TTC32, CCDC51, NUDCD2, GBP3, ZNF213, FAM76A, ATP2A3, ANO10, PREPL, PSME4, CAPG, WDR53, ZFP36, SNRPF, IFNAR2, IKBIP, ZNF880, OTUD6B, IKBKE, ZFP90, ST3GAL2, SORL1, PNN, CDK16, AARS2, NUDT16, CDK5R1, CD226, AP3M1, EIF4EBP2, ARHGEF12, BEND3, PGM3, TIMM21, H1-2, ANKRD52, TICAM1, TNFSF10, MDM2, RPL30, TACC3, ZBTB48, LAPTM4A, THAP4, ATP6V1D, PDE4A, CCND2, PTMA, KIF1A, TAF1A, PSMC3IP, IFI35, SRSF10, TIGD1, NASP, MOV10, TENT4B, SUN2, RIOK1, MEGF9, CMTM4, ZNF496, WARS2, NT5C2, HMGB2, UFL1, ENKD1, CASD1, SNRNP48, NRBF2, NCF2, EGR1, HEBP2, ABHD2, SOCS3, HMMR, NR4A1, HCFC2, GAB2, ZNF207, TMEM268, SLC7A11, KCTD6, STAG2, GAS6, RNF113A, TGFB1, CD4, INTS1, MRPS25, CMSS1, STAT2, CABLES2, GTF3C1, ARAP1, MRPL11, P2RX4, ZNF273, MT1E, METTL2A, P4HA1, ZNF436, ZNF841, HTT, NAGA, STN1, TMPPE, ASCC3, ATF6, ZNF302, CAMLG, MAP1B, KCTD10, TRIM44, MTRFR, WDR47, HDAC8, IFIT5, DARS2, CUL1, MED30, PANK1, ARHGAP26, C12orf60, CIAO2B, SMG8, CKS1B, DCAF15, PEX26, GRWD1, TBC1D22B, MAD2L1, ABHD13, COL6A1, HMBOX1, ODC1, TTYH3, GPN3, RAD50, PTTG1, RBMXL1, NAGK, ZMPSTE24, TXNIP, CGN, RGS3, SLAMF7, LARS1, RBM15, ST6GAL1, FKBP15, NMI, POLR3G, FAM219A, CAT, SNRPD1, RPUSD2, CTPS2, ADPRH, MYBL1, ZBTB35, HERC5, CREG1, LYSMD3, CHAC1, RUMY4, ADAM8, CKS2, XCL2, POLR2H, DCTN6, TIMM44, BOLA3, SPTY2D1, GGA2, MEF2D, BCL2L1, RPS19BP1, RCN2, MYO1G, ARHGEF7, TRANK1, TMEM67, ATG2B, PIGQ, FEM1C, IQGAP1, RBM19, ZNF33A, PIK3CD, ANXA1, ZDHHC14, CRKL, NEMP1, LRP10, MAN1B1, APOBEC3C, EGR3, RPS6, LRRC58, ATOSB, CNEP1R1, PPIL1, LRRC42, PSMD1, DNAJC5, SRM, CSF2, EXTL3, ZNF292, KCNA2, PARP15, MPZL2, RBM12, RELB, FLNA, ZNF367, TSPYL1, CDCP1, NBPF9, XPR1, NECTIN3, PER1, CAMSAP2, GOLGA5, CRY2, PDE3B, TRUB1, HMBS, DOCK3, RNF144A, MTA1, PHF23, PIGA, SETD3, DCAF16, N4BP2, SPN, TXNDC15, FBXO5, PNP, FUCA2, TRAF7, TSHZ1, JUNB, TRIP12, WASL, TTBK2, HIPK2, WDTC1, FIS1, PRMT1, CSKMT, RCN1, SNRNP25, SYT11, PGBD4, DUOX1, GGT7, IGSF9, CHMP1B, SLFN12L, DNAJC27, GNAS, TIMD4, RABGGTB, RPL35A, FRS2, UBC, CYTH1, ATG13, KDM2A, PLCB2, UBA7, MED13, FNBP4, MTIF2, TBC1D1, KAT2B, HELLS, GXYLT1, NAA40, CD44, ACTB, NBPF1, ODF2, NCKAP1L, TRIB1, SACS, DNAJB4, LAMTOR2, JAK3, C6orf89, RPS10, FGL2, C1D, MDM4, WWC3, RPL26L1, INPP4B, ANP32B, NFATC2, HOMER1, SNIP1, SYS1, LIN54, SMARCC2, KLF7, ZNF674, LPP, PTRHD1, SYF2, ID2, SF3B3, MUL1, CRY1, ITPRIPL2, PHF10, ERCC6, MPV17L2, PPP2CB, CIP2A, SLC25A33, RMP64, IRX5, CEP72, KIDINS220, SYNJ2, ZNF326, TRIM25, SMS, PHF20, ZCCHC3, ARHGAP25, PLSCR1, METAP2, SNAPC1, ADAR, IPO8, IVD, PFDN2, ACBD5, F2R, PRMT2IP, DTX3L, NUF2, RNF213, ABCB1, MAGOH, RPL37, ZNF682, HAPSTR1, CEACAM1, MYG1, KCNQ5, XRN1, VHL, PNMA1, VAMP3, FCHSD1, TMEM106A, ZBTB44, CTSZ, RGCC, AGO1, CLPX, VDAC1, ANKRD46, CCDC77, P4HTM, EIF3I, SLC27A4, RBMX, TMEM131, TMA7, TRIM59, SEC16A, MAP4K4, TROAP, CD109, PLS1, NIBAN2, YTHDF1, AP1G1, RPL8, ALPK1, KIAA1614, TKT, SIAH2, MAML2, PIGV, TOP2B, CYP2R1, FAM78A, METTL25B, WDHD1, ITGB1BP2, MON2, CCAR1, CSRP1, ZNF655, ELK3, SELL, EXOSC8, TRPM7, PCNX1, TMEM230, ANKRD42, ZKSCAN2, ZBTB11, ARL14EP, CALCOCO1, MAGEH1, CANT1, SGPL1, PUS7, LYST, SLC16A5, SDAD1, TANC1, PTGER2, CAPN1, PLK3, CNOT8, ZNF37A, CHFR, DENND4A, MPHOSPH10, ATAD3A, AIRIM, RPS11, PPP4R2, NLRC5, SPAG16, GLS, GNL3L, ZSCAN31, CES2, LPIN2, INTS8, UBR3, ADRM1, SASH3, AREL1, PITPNM1, SLAMF1, NT5C3A, G0S2, SS18L1, ADCY7, PIH1D1, SUCLG2, TOR1A, BZW2, DBF4, RPL37A, FAR1, SRSF7, EIF5A, FIGNL1, RPS6KC1, TCP11L1, HSDL1, EIF2AK3, SAFB2, MTMR6, THTPA, TAF6, RPL26, ATP2B4, DNAJB9, UBXN1, SLC1A4, MXD1, PBX3, DIS3L2, RAI1, EPN1, TRAF3IP3, ZBTB34, NCK2, CCPG1, IDS, CSTPP1, EPS8, DIAPH3, CHMP7, OSBPL11, POLE, SZT2, VCP, APEX1, MICU1, MFSD12, EMB, ZNF574, CPEB2, CTSA, MRPS33, NUP54, SMNDC1, TMED4, CCNG2, ENOSF1, PPM1G, HIF1AN, GATC, LCP2, SAV1, VASH1, STK38, H3C8, MED28, ARRDC3, RSAD1, PUS3, MAD2L1BP, WDR45B, PHF11, KYAT3, TOPORS, DOCK8, ZBTB2, APMAP, CCDC71, CCNE1, GKAP1, RNF166, SYVN1, YWHAG, YBX1, FAM120AOS, CTDSP1, SLFN5, PLEKHG1, PIP5K1B, RPL34, LFNG, BCL9L, NOTCH2, IER5, WTAP, RSBN1, PALB2, ELMO1, PSMD10, CCDC80, E2F4, UBL3, RPS2, HNRNPH3, RALB, NPM3, CHAMP1, EIF4E3, ZNF354B, GIMAP5, IRGQ, STX10, NAA20, TMEM250, HYOU1, FANCD2, IP6K2, HSPA6, DNAAF2, LPGAT1, BRCA1, RPL22, TTN, AHSA1, GDF11, WDR19, KCNAB2, RPL27, NCBP1, AKAP11, STRADB, PLVAP, KIF1B, MGAT5, SIVA1, IDH3B, LNP1, RBM8A, SYNE2, TMEM127, SPPL2A, TRIM21, MET, STX1A, RPL19, CCDC127, ARFGEF1, NUB1, DESI2, EIF4A1, PDCD5, PPIL2, SP3, MYH9, MCRIP1, THUMPD1, NXT1, NDUFB10, CAND1, JMJD6, CLTC, DMXL2, TIMCC, CDK6, PTAFR, ADNP, SLC1A5, RPL10A, RPL5, WDR1, NAA10, MYDGF, BTG3, MED17, PSAP, SLC26A4, IMP4, RAB6B, RASGRP3, HNRNPA1L3, TMBIM6, ITGB1, PHPT1, PLAC8, CWC15, GPD2, KLHL24, CCNB1IP1, EXOC7, VPS13C, DNAH11, NSA2, MAPKAP1, POLR1D, CDK8, CALCOCO2, ITPR2, PPIB, KIF18B, MRRF, APOBEC3F, DKC1, ALKBH2, TBPL1, RSRP1, SULF2, PITHD1, MICAL3, PMS1, GCSH, GEMIN4, ANXA5, PRKAB2, LMBR1, TMEM209, GBP2, BAZ1A, GTPBP2, SCAF4, GRHL1, RAB11FIP1, HOMER2, PHF13, RAVER2, C1QTNF6, GOLT1B, VSIG10L, STAC3, EEF1B2, ADGRE5, ANXA11, KDM5B, NOP16, CHLSN, CARMIL3, RC3H1, IQCB1, ATP1B3, WDFY3, NUCB2, DDIT3, STX17, POLR1A, MTA2, VPS26A, SLC35B3, KIAA1191, UCP2, MBNL2, MAPK1, CLK1, ITGA6, GMNN, CNBP, ACTR1A, APOL3, THEM6, VMP1, SRPK2, UBXN7, KRTCAP3, IFIH1, PAOX, ZBED8L, TECR, POC1A, PODXL2, UBE2C, POLA2, BSN, DIPK2A, AHCTF1, ICAM1, METTL5, SLTM, ZNF77, EHD1, KLF4, MANF, CASP4, ZMAT3, TBKBP1, CASP10, ZNF562, ACSL1, ITGB7, ARHGAP30, DNAJC25, OLAH, GPR19, EXOC3, NT5DC2, TBC1D2B, MCL1, PLAGL2, GZF1, GZMM, MAGT1, DLL4, RCAN3, MPHOSPH6, RPL6, ZNF675, GNPDA1, APOL1, FAM111B, SP100, NCDN, PROB1, CYP1B1, SLIRP, RPL35, CDK11B, CYFIP2, RPS6KA2, ZNF664, MBIP, TOB1, MRPL40, SLC7A5, MACO1, PSPC1, APOBEC3D, CCN1, MRPL18, CTSC, NXPE3, ANKRA2, PCMT1, SKP2, AFF1, TMEM128, MYLIP, CEP70, IL4R, MIF4GD, ZNF468, WDR6, PRR14, AMD1, RPL14, PXN, PCBP3, HNRNPAB, ILRUN, SLC25A28, DNA2, TBC1D16, LYAR, ANK3, RFTN1, EML4, MCM5, LRCH3, MYORG, IL2, ASXL1, MRPL24, C1GALT1C1, TUT1, ARAP2, PI4KB, APOL2, RP9, HSPA2, DGUOK, TOMM40, DAPK1, TRAP1, GIMAP7, NECTIN1, TGDS, GFI1, DNAJA4, ABCC10, GALNT10, H3-3A, RAB15, CD2BP2, FHDC1, SCARB2, RPL7, DNAJC2, CTNS, TBCC, RPS13, COX6A1, YTHDF3, HSPD1, FANCI, ANKRD28, PSME2, PECAM1, FASTKD5, ZNF92, PSPH, SLC38A5, SERTAD3, MORC2, TRAPPC6B, YPEL1, ZFP69B, AGFG2, CASP1, CCDC137, DGKA, ZFAND1, PSMD7, DIP2B, H6PD, AGPAT3, PLCB3, SEC31B, EML5, HIRIP3, SLC25A36, DUSP1, TRIM56, TGIF1, TOX4, PRRT3, VEGFA, EVL, ZUP1, IGSF9B, RPL41, NIBAN1, VPS13D, ZBTB38, CHTF8, NGDN, KLHL35, RPS7, CDC42BPA, TNFAIP8, ANKRD36, SLC6A9, NPM1, BNIP3, NR6A1, SNRPD2, PANX1, ITSN2, WDR76, SDCBP, CYBC1, ERMN, RBM22, CASP8AP2, PPP1R2, EXOSC10, MADD, TMEM183A, CD59, PCYT1A, BST2, TLE1, UGGT1, DESI1, RIPOR2, MAVS, MRPS34, DCTN1, MSI2, SCYL2, GBP1, SNX19, LACC1, ACSF3, PARP9, PHB2, SMCR8, ARID1B, ZMYND19, TECPR1, TAOK2, TCP1, CHCHD6, BAG2, FGD3, TAF1D, AIP, PABPC4, RNF169, SDHB, TNFRSF11A, CD80, RUMY2, SENP5, COPA, DMAP1, PSMC5, MRPL2, ZBTB10, FOXP1, GRB10, TBCCD1, MED26, CDC40, TRAF5, PEPD, NUDT3, TADA2B, DIAPH1, ARSG, CBLN3, MACIR, KHNYN, TOR1AIP1, ITCH, ACAD9, AKAP17A, H2BC21, FSD1L, CIB1, B3GNT2, EPG5, ZNF75A, TATDN3, SELPLG, LTN1, BBS12, HSPA8, TXLNA, BCL10, BAZ2B, TRAF1, DNAJB1, PFDN5, LRIF1, ZNFX1, KMT2E, BTN3A3, USE1, IRF4, SEC61A1, CDC25B, ZC3H12A, BCL2, DIXDC1, PIP4K2A, OGT, TGOLN2, PTBP2, PPP2R1B, ARHGAP31, AURKA, RABEPK, GEMIN5, ZNF45, KCMF1, PRKCA, YY1, ATP6V0A1, TEAD4, HDGFL3, SEL1L3, POFUT1, HARS1, HSF2, ZNF814, RBBP6, RPL24, GORASP2, SCML4, TCFL5, RPS14, SEC22B, ZBTB1, NACA, LAMP3, EEA1, PTPN23, KIAA0232, CCNL2, DEDD2, RASSF5, SELENOH, TIMMDC1, CCDC57, MRC1, PYCR2, CBX6, CISH, MED7, MRTFA, TLK1, MAOA, ATG4C, ZNF611, CDKN2AIP, GCH1, CMTM6, DOCK10, APH1A, TEX2, ZNF226, DDX60L, BICDL1, CDCA8, DRC9, KANSL2, CERS4, TNFRSF1A, RPL10, SDR42E1, KLHL6, FMNL1, DUSP7, C1QBP, EIF1B, AFTPH, TP53INP1, FBXO33, TMED7, ANKS6, RPL12, ASF1A, NRAS, PDIA5, THAP2, SMIM20, MEX3B, SMC2, IPMK, ZNF234, TLR1, LANCL1, UBR4, SLC51A, FAM76B, SNX20, RPL21, GZMB, NDUFS3, PER2, ERMP1, VIM, CD70, WARS1, EIF2AK1, HAPLN3, ACP2, RGS2, DCAF12, ENTPD1, ELP5, SYNPO2, C9orf78, HABP4, MOK, ATF3, RBP5, PPP1R14B, DCLRE1B, IPCEF1, MTLN, TM9SF2, SENP7, RBFA, TSC22D3, MCUR1, ZNF174, TLR6, RLF, PIP5K1A, SPTBN1, SAP30, NCOA3, RPS6KA4, EXOC2, IFNG, ABHD15, ZCCHC14, C8orf33, ANKRD9, DNM3, MAP1A, TPMT, ING2, NEDD9, CTDSP2, LYRM7, HSPE1, SIN3B, CABIN1, SNRPA1, NDRG1, DYNC1I2, PHLPP2, SH3PXD2A, BICD2, BTF3, ZSCAN18, SRGAP2B, KAT2A, ITGA2, FAM117A, CENPA, ZNF718, WWC2, KDM7A, OTUD1, IL6R, JADE2, RASA1, HACD4, TAF7, USPL1, INPP4A, CELF1, INCENP, ETV5, CTDSPL2, OAS3, RPS3A, ADISSP, PLEKHF2, FLNB

Column: 41598_2024_57327_MOESM2_ESM.xlsx-Table_S2-Differentially_expressed_genes_DEGs_from_RNA-sequencing_data_comparing_24-hour_Treated_vs_Non-treated_non-activated_T_cells
Genes (183): TMTC2, SFI1, GLT1D1, GADD45B, RGL4, TNFAIP3, APOL2, PTGER2, RREB1, KLF2, SULT1B1, CPLANE2, CD5, CHURC1, LEPROTL1, LYN, MBNL1, KDM1B, IGSF9B, EMB, ABCA1, LAYN, HUWE1, TSPAN17, NAPB, XYLT1, BACH2, ADRB2, SYNM, KRAS, CCNL1, CD74, PFKFB3, ZFP36, GJB6, JRKL, FAM13A, MS4A1, SLC43A3, GNPDA2, PNRC1, CXorf38, NPRL2, KPNA4, TBL1X, SIPA1L1, ITK, AGPAT2, H2AC11, OPTN, CD55, ZRANB3, CREM, ZFP36L2, JUNB, IL16, PABPC1, GBP2, CD8A, CEP57, SMAP2, C11orf68, SPATA33, CD96, COQ7, H1-5, CSTF2T, C5orf22, ZBTB1, SMARCD2, RPS27, NRN1, CHTF8, CDC50B, G3BP2, MAP7, CRYBG3, LTN1, ZNF665, PTPN22, SERPINE1, SLC35F3, CAMK4, ATP6V1E1, TLE2, ANK1, TFB2M, PROCR, B3GALNT1, SRGN, XBP1, PDE3B, TENT5C, CD7, EEIG1, MYO6, CDC45, MVK, SCD, AARS2, MITD1, ARL17A, GBP4, TUBE1, PRKX, GPT2, EDC3, ZNF282, SYAP1, LDLRAD4, SCRN1, CXCR4, SPRED2, MCM9, BUB3, FGL2, B4GALT6, SAMD4B, RGS1, RANBP3, PLEC, ZNF830, SIPA1, ERI1, DCK, THRAP3, JOSD1, TNS1, IL2RB, CRTAP, FOXP1, CD248, RASGRP2, BIRC2, FECH, NFKBIZ, MYO18A, TSC22D3, PIK3R1, PARVG, HIF1A, IL2RA, HOMER1, HS2ST1, YARS1, SOX6, ACSBG1, MXI1, DUT, HFE, ZC3H4, GPR171, ZBTB26, PDE4B, CD8B, S1PR1, PDE4D, RHOQ, SYTL2, KIF14, LCMT2, PRDM10, ADI1, PKD1L3, AHNAK, BCL6, MYO5C, KLF4, SERAC1, MOCS2, ZEB2, POGLUT3, TBC1D5, USP15, POMC, CCL22, EPOR, SYTL3, SOCS1, ZBTB6, TULP3, ZBTB44, CD3D

Column: 41598_2024_57327_MOESM2_ESM.xlsx-Table_S3-Unnamed_1
Genes (237): TMEM131L, USP36, GABARAPL1, YPEL5, NOM1, SLC14A1, IQCN, HMMR, KIF18B, EGR1, SKA3, SLC1A4, BCL3, DNAJB6, EHD4, SC5D, NR4A1, TSPYL2, RBM38, NIT1, TPM4, HAVCR1, GCNT2, MADD, ABCD2, RGS2, NKRF, MAFF, ARRDC2, SYTL3, CLCF1, BMF, SEC14L3, ZFP36, ICOS, BCL6, SH2D2A, AP3M2, ARL4C, ZFP36L2, IL4R, PRMT9, LYPD3, SOCS3, EOMES, SDE2, IL21R, PLK1, SELENOK, AREG, JOSD1, PHF20L1, ETF1, RGS3, OSER1, HSPD1, COL1A1, CREB1, PLAUR, TSC22D3, DUSP4, FURIN, JUNB, GPD2, G3BP2, DENND3, CFAP96, SFXN3, ESPL1, MAP3K8, NUAK2, EZR, TRAF4, GIMAP4, CDCA2, GIMAP8, FBXO43, FBXW7, CREM, GNG2, REL, AFAP1, PPP1R16B, PRR14L, NDEL1, BBIP1, NFKB2, UAP1, STX5, GALR2, LAYN, SEC14L2, HSP90AA1, ZBTB4, NUP98, PLEKHA2, ITPRIP, SMAD7, SEC14L1, SLCO4A1, TNFAIP3, SLC2A14, FES, TNFRSF21, CD55, FOS, SIK2, FOSB, IRS2, BRD1, CCM2, SYAP1, CD5, SAMD4A, BUB1B, RASGEF1B, TROAP, CXCR4, DNAJB1, DDIT4, PAF1, TNFRSF1B, ZBTB21, PDCD4, SEMA4C, AVPI1, MLH3, KDM6B, ZPR1, NR4A3, ELL2, SKIL, AUTS2, NT5E, SNX9, JUN, CBX8, DUSP2, PHLDB3, TRAFD1, SLC2A3, ABCG1, SKI, PER1, BANP, CNOT6L, LCP2, PRPF4, RNF125, ETV3, TSEN54, SLFN11, P2RY8, FAM177A1, RETREG1, ANLN, GNA15, PTP4A1, CHKA, GEN1, PLEKHA3, ZNF217, SIK1, ANKRD37, DUSP5, PCED1B, ECE1, THNSL1, ITGA5, ERAP2, ADAMTS1, MTERF2, DDX27, SEC23B, BTG2, CD8A, POLR3E, IGSF9B, ARHGEF7, FOSL2, GSPT1, EGR2, EEF2K, RUNX2, PDE4B, CCR4, STK17B, PFKFB3, CCR2, SCML4, HERC5, CCL22, CDKN1A, GEM, NEK2, PMEPA1, TP53INP2, IFIT3, PLK3, SLC7A5, PSRC1, RGS1, LETM2, RANBP2, NFE2L2, PDE4A, JAG1, IL2RB, PDE4D, CSRNP1, SPOCK2, RUMY2, FRMD4B, GPR132, GIMAP7, ULBP2, TAMALIN, DUSP1, ZNF250, HLF, ZNF331, VPS37B, MTURN, SGPP2, MEF2D, CDCA3, P2RY10, PTPN6, B4GALT1, FLT1, PTPN1, CEMIP2, JUND, BACH2, CASS4, HAVCR2, SH2D3C
